Paper: PMC12572763
Source: Rummagene, which extracts columns of genes from supplementary tables. Genes are given as human symbols even where the study used another organism, and not in the table's order.

Column: ol-30-06-15342.nxml-Table_I-Gene
Genes (15): ABCC8, CDKN1C, ALPK1, SLC12A2, DEAF1, CARNS1, MMP24, SOX10, KRTAP17-1, KDM4B, SPATC1L, SPTA1, PIK3R1, AKAP10, BCOR
